Paper: PMC6121016 (part 4 of 4)
Gene lists read by software from the paper's tables and supplementary files (Rummagene). Names were converted to human gene symbols, whatever the organism studied; row order is not kept.

Column: Table_1.XLS-TableS1_txt-Unnamed_12
Caption: genes with the largest correlations for each cancer type were shown in Supplementary Table **S1**  Click here for additional data file
Genes (903): SPDYE5, LILRB2, MMP2, TNFSF8, CCL4L1, CD8A, LCP2, EYS, RASSF2, TTC32, CD53, PRELID2, FBXL13, CORO1A, ARHGAP30, CCL5, BTG1, ZNF565, LAG3, ZNF57, ANKRD16, SENP8, MRGPRF, PFN4, WIPF1, CLBA1, APOL3, ANKRD35, ACTR3, ZNF229, DET1, RFESD, ZNF677, CD247, TGM2, EFCAB6, FGD2, RGS1, TET1, ZNF223, LRRC43, GM2A, FBLN5, ARHGAP15, COLEC12, RLIG1, BCL7A, COTL1, ANTXR2, ZNF630, C14orf93, LIPT2, HCST, FCGR2A, HLA-DPB1, ANKAR, PTPRC, RASAL3, GRAP2, PTPN7, C1QB, MAN2B1, TMEM176A, CD40LG, LY9, SPATA9, CARD11, ARHGAP4, TMEM273, STK17A, LILRA4, VCAN, IRAK1BP1, SLAMF7, IFITM1, HOXC4, SAMHD1, FCGR2C, HSD11B1, IQUB, SECTM1, NOXRED1, CCNB1IP1, C1orf162, ZNF280C, PTGS1, PIM1, ZNF487, YWHAH, SERPINA3, SELP, CCR7, ITGA4, ZNF16, LRRC25, AOAH, CD163, BIN2, ALKBH1, TRMT10B, DNAH6, CASP4, FCER2, CR1, TLR4, ANPEP, FDCSP, RHOG, JCHAIN, SLA, CCR4, BCAT1, ZNF345, SLC7A7, SIGLEC9, RSPO3, KIAA0930, LGALS9, TLR1, GZMK, NECAP2, LMCD1, LPXN, EML5, UBASH3A, BTK, FGL2, PODN, ZNF454, IRAK3, MZB1, OLFM1, ZNF517, PLCB2, BTN2A2, KLHL6, TAGAP, FMNL1, TXLNB, CTSK, CMKLR1, AIF1, WDFY4, KLRK1, TMEM140, CST7, CATSPER3, SIT1, TAP1, TFEC, XKR6, FAM47E, NCF2, RUNX3, SPI1, DOCK8, CD38, ARPC1B, RGS19, ARRB2, DCN, IL33, TPM4, HLA-DPA1, ZNF418, MS4A6A, TAGLN, ARHGAP45, NKG7, IRF4, ARMCX5, HOXB4, RGS2, COL6A2, SUPT3H, PYHIN1, HCLS1, CSF2RB, HOXB2, CERKL, IL16, CD4, IL10RA, CD163L1, MICAL1, PTGDS, CD69, CCDC69, GNGT2, PDE3B, BATF, CALHM6, SNX10, ZNF732, GPR174, C7, STAP1, MEI1, RNF170, EFCAB7, CFAP91, SRGN, PAX5, ARHGEF6, XCR1, LY96, LIN9, ZNF879, ITGAM, FMO2, CD79B, ZNF177, CSF2RA, INCA1, TYMP, LST1, LYZ, PIK3AP1, MYO1F, KLF2, ZNF256, TNXB, LAP3, IGF1, HLA-C, FCRL3, NSUN7, GIMAP2, P2RY13, EPB41L2, IFI30, HLA-DOA, ZNF773, GZMM, SYNPO2, VSIG4, ABI3, RTN1, GAPT, SLAMF1, MS4A1, ZNF607, CEP72, LILRB1, ZNF831, ZAP70, POU2F2, RBM11, BCL2A1, RAD52, TAP2, CASS4, RHOH, PDCD1LG2, MYO9B, CDK20, PTGDR, ZNF674, CASP1, MNDA, FCER1G, ZNF554, GNAI2, CALHM2, LCP1, ZNF396, TRAT1, TMEM119, ZNF578, CCR2, PTGIS, SLAMF8, ZNF614, CFAP251, CD86, ZNF566, CCL19, RAB40A, CD48, OLR1, FLI1, FCRLA, SEMA7A, TXNRD3, ACTR3B, TBXAS1, CD3G, PIK3CD, MATCAP2, RAB35, SCIMP, GCFC2, ALOX5AP, PTGFR, CFL1, IMMP2L, SH2D2A, DTHD1, HLA-DQA1, GIN1, CD28, SCML4, BTN3A1, GBP5, CDKL3, PIM2, ZNF551, TBX21, H4C16, TRPM2, AP1S2, METTL15, CXCR6, PNOC, CATSPERE, LILRB4, MSC, DOCK2, GRB2, GLRX, GPR135, FCRL4, KIF21B, RGS13, RNASE6, PARVG, PLCL2, KLHDC1, SLC8A1, CCDC73, C5, C3AR1, ZNF214, SNX20, H2BC15, PARVB, FCGR2B, PLEKHO1, FAM186B, SPIB, SLC37A2, CIITA, RCSD1, CYRIB, LTA, LCK, OSGEPL1, WDR5B, SOX15, SAMD3, IL2RA, ZNF19, ZNF606, RAB3IL1, OMD, TRPV2, RAC2, CCR5, KBTBD3, CTSZ, CLCN2, CATSPERG, ZNF441, TMEM176B, CD52, C17orf100, IL21R, CLEC7A, EVI2B, CTLA4, CARMIL2, CD3D, EMILIN1, CCRL2, ITGAX, ACAP1, CCDC88B, LAT2, SLAMF6, INPP5D, PCOLCE, ADAMDEC1, ZNF709, ERMN, TSEN2, HLA-DOB, LUM, C1S, HLA-B, ODAD4, RASGRP2, GPR34, BGN, BCL2L14, MS4A4A, RPL15, ADAM19, SPN, PLD4, ATP8B4, ASB2, CRTAM, ECM2, ACKR1, C5AR1, PRRX1, COIL, SERPINF1, KBTBD8, LY86, CEACAM21, PRDM11, THAP9, CD209, CXCL13, MFNG, OLFML2B, IFI16, COLGALT1, LOXL3, SKIDA1, ITK, SIGLEC10, LFNG, RARRES1, ETS1, PRH1, THEM4, ZFP2, ZNF546, CD14, DPYSL2, RASGRP4, TPSAB1, LEAP2, GPSM3, GLIPR1, CCL4, C1QA, CD180, ABCD2, HLA-DRB1, C2orf15, PTPRCAP, CIBAR2, PLCG2, PLA1A, DORIP1, IFITM2, HLA-F, XPNPEP2, ZNF415, ZNF485, GYPC, STK10, SELPLG, ANKRD55, ZNF257, OSR2, IFT74, BST2, ZNF534, BTN3A2, DNAI4, LIMD2, TIPE2, KCNE2, DCANP1, FOLR2, TIGD7, MARCKS, FAM133B, IQCC, ZNF2, ZNF793, ICOS, TNFRSF1B, C16orf54, BTLA, GPR68, PRELP, LAMA2, PTPN22, ZNF26, OLFML1, P2RY10, JAK2, TMEM150B, UBAP1L, TRAF3IP3, MAP4K1, ITGAL, POLG2, IL7R, KCNJ14, IFITM3, FCRL5, ANK1, MPZL1, STKLD1, COL1A2, ZEB2, SDHAF4, ADGRA2, RAB33A, OLFML3, SERPINA5, FAM161A, FYB1, VOPP1, SIRPB2, HOXA1, AIM2, DIO3, TASL, PRR4, CD84, SFRP4, SRSF12, SPATA17, PTGER4, ZNF285, GKAP1, GZMB, FAM227B, PIK3R5, PIK3CG, RSPH14, CD19, NPHP1, ALX3, XAF1, DOK2, ECT2L, NME9, CCR1, CD74, ZNF620, IL10, GCH1, CSK, TLR8, ARHGAP9, SLC2A5, ZNF582, CD79A, VAV1, TFPI, HLA-DQA2, RAB31, TCL1A, ARHGAP25, SIRPG, LIAS, LSP1, SLCO5A1, MSR1, TRAF1, NEK8, PTPRO, CHN1, CD3E, IRF1, PIP4K2A, FZD3, ARL4C, TYROBP, CYBB, LRRC8C, FILIP1L, ZNF667, ZNF112, CD7, TXNDC5, TLR6, MCOLN2, CCDC85C, DAB2, FRZB, ZNF615, ZNF433, BTBD8, COL6A1, PIH1D2, LAX1, MCM9, PLA2G2D, CD37, KDF1, EDNRA, PSMB9, SLC10A5, PRCP, OAS2, TNFRSF9, MIPOL1, ITGA2B, WDR73, CASKIN1, RIBC1, BHLHE22, CXCR5, NCF1, CD80, ZDHHC15, C1QC, SKAP1, PPP1R16B, TRAF5, ZNF577, NEURL1B, NCF4, ARPC2, ZBED8L, NABP1, CYTH4, UBD, DCLK1, MAN1A1, ZNF665, BEND5, SIRPA, NNMT, KCTD12, PREX1, VCAM1, ARID5A, RAD9B, FCGR1A, PCBD2, BTN3A3, TNFSF10, TPSB2, GGTA1, TTC24, UBE2L6, SERPINB9, MS4A7, ICAM3, HLA-DRA, NOD2, ISL2, KCNA3, PTPN1, JAKMIP2, ZNF77, FBLN2, ZFP82, SH2D1A, GPR18, IFFO1, DAPP1, VNN2, NLRC5, WAS, CSTA, SLC15A3, NUP35, METTL25, ZNF596, STAMBPL1, CEP44, B2M, SLC22A5, RTP5, KIAA1755, TNFAIP3, TRIM22, IL2RB, FAM107B, SIX1, APOL4, GBP1, CPXM2, C19orf44, IKZF1, CRISPLD2, HGF, NTRK1, ZNF790, TMEM8B, LAPTM5, HVCN1, CLIC4, ZNF599, CARD16, MEIOC, GFI1, ZBP1, APOBR, AGAP2, ZNF324B, ZNF136, PRR5L, CARD9, IL2RG, NIPSNAP3B, TARP, FGR, ALDH1L2, AGBL3, ATP1A3, ARRB1, PPP1R18, ADCY3, SLCO2B1, PLEK, PRF1, SLC2A6, RPL5, ZNF610, MEOX1, ZNF141, NLRP3, CCL2, CSF1, SIGLEC5, CD6, SLA2, EOMES, ITGB2, RAB37, GBP4, ZNF287, SVEP1, FAM86B1, HAPLN3, THEMIS, FPR1, IL12RB1, ZNF540, NINJ2, ZNF613, CPNE5, TEX38, TNFRSF17, SFRP2, ANKRD29, CCN4, AGBL4, SPAG8, GEM, FBLN1, LAIR1, GPR183, HAVCR2, GZMA, THBD, CXCL10, KCNAB2, ATP2A3, FEZ1, ADRA2A, LGALS2, STK17B, CD200R1, CDAN1, AQP3, UBE3D, ZNF383, SH2B3, CD68, ZNF527, APBB1IP, AMPD1, CCDC122, BLK, GRHL2, FNDC8, NCKAP1L, IGSF6, MPEG1, ZNF425, CD2, MBNL1, EPSTI1, COL3A1, ZNF572, WARS1, SIGLEC1, ZNF230, ZNF502, MYH7B, SASH3, ALPK2, ZNF519, P2RX1, CCL21, PMCH, CHRD, TAS2R20, KIF24, MTHFD2, ZNF311, TLR10, UBASH3B, RGS18, PPIL6, FPR3, HCK, FCGR3A, ZNF461, CFP, TLR2, INTU, MORN1, ZCWPW2, TIGIT, FCRL1, DOCK10, MCMDC2, TMEM156, ZNF251, CD33, ADRB2, IFNG, ZNF233, CLEC10A, CXCL12, DOK3, CXCR4, GNG2, PDCD1, CDNF, NEURL2, IL18BP, CLHC1, PRDM8, CD300A, DMRTA1, HS3ST3A1, TNFSF13B, PTGER2, ZNF571, TMEM67, ZNF34, RUFY4, CD5, ABCA6, RCOR3, FAM78A, GAL3ST4, SERPINA9, USP6, LTB, FCRL2, FBXL22, ANKRD22, GDF9, SH3KBP1, COL6A3, HLA-E, CXCL11, SLC25A21, PCBP3, EVI2A, MPL, CSF1R, BIRC3, TIFAB, MX2, GPR171, TESPA1, LCA5L, ZBED8, SIDT1, CYTIP, FLT3, IL32, DPT, MLKL, IL12B, KYNU, ZNF442, CXCL9, RIN3, GPRASP3, TLR7, VN1R1, C1R, GPR65, CFAP53, CCDC30, FCMR, TNFRSF13B, CSKMT, SP140, FERMT3, NRROS, ADAP2, IRF8, GIMAP4, F13A1, HSFX2, PSTPIP1, GMFG, JAML, HLA-DMA, SAMSN1, C2, KLRB1, CHRDL1, THBS2

Column: Table_1.XLS-TableS1_txt-Unnamed_13
Caption: genes with the largest correlations for each cancer type were shown in Supplementary Table **S1**  Click here for additional data file
Genes (940): TYMP, ZCCHC24, FCGR1A, RIC8B, FMNL1, AOC3, FCGR3A, ZNF669, GBP1, CAVIN1, LCP1, C11orf96, PTPRC, GPR65, NLRP1, HLA-DRB1, HLA-DQB2, CARD11, MYO1F, GYPC, SEMA6B, BEND5, PAMR1, SLC15A3, APOBEC3G, PSMB10, CLEC10A, ZEB1, CD40, ZNF675, BIRC3, ECM1, CCL14, EDRF1, SAMSN1, NXPH3, AXL, DIPK2B, C5AR1, NLRC3, SLA2, LGALS9, P2RX1, RNPC3, GNG2, SH2D3C, STX11, MS4A6E, GTSF1, CEACAM3, STOM, LILRB2, VWF, ENPP2, ITGAD, ABCB1, ZBED8, TPM1, CTSD, NECAP2, TPP1, CCL21, RASSF2, LRRC8C, LRAT, CCR7, LYSMD1, KLRD1, TMEM119, CLEC4E, ZNF566, TGFB1, FCER2, RFTN1, ISLR, ZNF793, GBP5, ZNF345, ADGRE2, ZAP70, BIN2, PIM2, LAT2, TAGAP, EHD2, TNFRSF4, MYLK, SIRPB2, CXCL13, ZNF831, DOCK10, SPARCL1, DENND3, LYN, GSPT2, FEZ1, FOXL2NB, APBB1IP, IFI35, EML5, ITGAL, MEIS3, TIMP2, CST7, SLC2A3, CLEC9A, SRPX2, HAMP, TESPA1, ELMO1, ALDH1A2, PTPN22, ZNF615, RBM41, ITGAX, SERPING1, FGR, STARD8, BRME1, APOL6, IL21R, CFP, ZNF112, SFRP4, VAMP5, LILRB4, ESAM, GPATCH2, FCRL1, FCGR2B, UBASH3A, LCK, CIITA, ZNF554, GPR18, CCL4L1, ZNF138, GBP2, LILRA4, SPDYE3, CASP1, NDN, LILRB1, ABLIM3, SLA, NFKBIE, PTPRCAP, ESM1, LYZ, CD93, IRF4, GZMK, ABCA8, CCL22, STAB1, PTGER2, CSDC2, CD79B, GIMAP4, NCR3, CSTA, SELL, MYO1E, AMPD1, PLEKHO2, HTRA3, TIFAB, SH2D1A, EMILIN1, TARP, RCOR3, ARPC1B, SNX20, PTK2B, CD34, MICAL1, RAB28, CSF3R, PLA2G2D, TET1, TFEC, CD40LG, CDCA7L, CD244, ZNF684, ZNF665, DNAJC27, ADGRA2, FAM110D, DNAJC5B, MZB1, REM1, ZNF550, CCDC80, ZNF461, IL2RG, IRF2, MADCAM1, BMERB1, A2M, PPP1R18, ALOX5, EPB41L3, PLPP1, IL4R, PHYHIP, GPNMB, GPR84, ITM2A, STKLD1, SIGLEC7, ZNF610, MFNG, EPAS1, P2RX7, CPED1, BATF, TRAT1, CTSL, NSL1, PLD4, CSF2RA, C5orf63, CNN1, IL18RAP, CAV1, ZNF2, GIMAP6, SPARC, INPP5D, RASL12, C1QB, TIGIT, WDFY4, PTGDR, GIMAP8, WARS1, GPR174, TNFRSF1B, JAML, CFAP418, TASL, ZNF774, HMOX1, ZNF354B, KICS2, POU2F2, ARHGAP30, GAB3, TMEM273, CD22, VIPR2, MMP11, KYNU, HLA-F, SIGLEC5, OGN, GIMAP7, TSHZ3, ADCY4, AKNA, APLN, KCTD12, FCGR2A, CD180, ZNF594, FPR3, CLEC4A, CRISPLD2, TRPV2, KDR, HVCN1, ABCD2, ALOX5AP, INHA, TNFRSF9, IL3RA, EBI3, KLRB1, LY86, SLAMF1, TMIGD2, CALHM6, SCAI, RAD9B, FGD2, ZNF614, CAMK2B, RASGRP2, SPIB, RASSF4, CIART, APOL2, ABI3, SIRPG, CPNE5, GNB4, SLC7A7, ADAM19, ZNF385D, FOXL2, IRAK3, ZNF879, S1PR1, SH2B3, IL16, METAP1D, LILRB3, KIAA1755, NCF2, STAT5A, RAB3B, ADORA2A, MYO5A, GPR171, EHD1, ZNF709, BCL6B, CD19, FCGR3B, PROCR, ITK, FAM131B, SLC46A3, RGS18, ZNF225, SYNPO, TLR8, MS4A6A, VCAM1, IL15RA, CD14, DPP6, HLA-DRB5, PRAM1, ABCA6, EVI2A, APOE, PIK3R5, ZKSCAN3, CCL4, FGD5, KIAA1328, VSIR, NCF4, C16orf54, SWT1, CYBA, SYNE1, RBAK, TNFRSF17, FOXD4L6, CYP1B1, MAP4K1, ZNF525, BLK, GAPT, IL2RB, GIMAP1, CBFA2T3, CAPG, ASGR2, CYBB, ZNF790, FYB1, GNLY, CD7, CD48, HOXD10, COL6A3, RAMP1, CCDC184, RASSF5, APOBEC3C, SERPINF1, CCR5, GPR25, CD68, ZNF683, ZNF14, SLC51B, IGFBP7, ADGRL4, DAPP1, EVI2B, KLRK1, OSR2, WNT2, IGSF1, MSN, ACAP1, ZNF543, PARP15, CYLD, GZMH, MS4A4A, PALM2AKAP2, CD6, NLRP3, GMFG, LITAF, NINJ1, TNS1, FOXD4L5, ACP5, CCRL2, IRF1, THAP2, CD28, ARHGAP9, FLT3LG, CCND2, RAVER2, ITGB7, TRIM45, FCER1G, ZNF680, ZNF432, FXYD5, PRDM1, TBC1D2B, LAIR1, HEPH, NR1H3, ZNF630, RIPOR2, FCRL3, TMEM81, GZMM, HOPX, LSP1, CHRD, HTR2B, BTK, PDGFRB, SPI1, TAP1, ZNF136, CTSK, CNRIP1, C3AR1, AIF1, ABCA9, ARHGEF6, STK10, TCEAL7, PIK3R6, MILR1, GSTM5, AQP1, ZNF273, SELPLG, LTA, DPYD, CYTH4, PLCB2, OLFML2B, MVP, AOAH, RRAS, DYSF, ACVRL1, P2RY8, C1QTNF1, CD3E, DNAH14, THBS1, JAK3, LRRC25, HLA-DPB1, B2M, DOK2, RASAL3, FAM186B, CYYR1, DENND1C, CD96, DOCK2, MLH3, CD163, PTPN7, C1orf74, HLA-DPA1, ZNF280B, C1S, BTBD8, TSPYL5, SCML4, RNASE2, ZBTB5, CCDC88B, RSPO1, TRIM22, ICAM2, ZNF565, ARHGAP15, CEACAM4, CCR2, CCDC69, APOL1, ICOS, ZNF16, WAS, ENG, GLRX, CCL5, CXCR6, BST1, JCAD, PDE1B, HAND2, ZNF397, GZMA, ARHGDIB, HIC1, CD27, PDE4B, CD247, CD33, SCARF1, TNIP3, POU2AF1, DPEP2, IL18, SRGN, PLAC8, FILIP1L, PSTPIP1, THAP9, AGAP2, IL10RA, CLEC14A, TMEM255B, MYEF2, ARID2, CLMP, CCR1, ZNF844, RAC2, CHTOP, CARD16, HLA-DMA, FAM78A, ZNF169, TGFBR2, MS4A1, KLHL31, SP4, SYNPO2, TAGLN, CD1C, LUM, ZFP2, IRAK1BP1, UBD, ETV7, ITGA5, KLF2, JCHAIN, SIT1, HLA-DQA1, TIE1, FGL2, ITGB2, CORO1A, KIAA0513, TAL1, VAV1, ADGRF5, FAM185A, PPP1R16B, TLE4, FCRL2, OTUD3, TMEM200B, IFI16, TNXB, ZNF419, IFNG, COL3A1, MEI1, NKG7, GPR183, ASPN, ZNF485, PPFIA4, SLC9A9, TRMT10B, LYL1, SLCO2B1, TADA1, FPR1, ZNF763, ZFP62, CTSW, GPSM3, PRDM8, FCRL5, RNASE6, CCDC121, ADGRE5, XYLT1, ST8SIA1, LHFPL6, LAPTM5, CLEC7A, PDLIM3, MNDA, PLEK, GEM, LMOD1, NRP1, PRKCH, MPEG1, APOL3, CXCR3, IQCC, HLA-E, IRAG2, TMEM140, HLA-DOA, FCGR2C, SPON2, SAMD3, TNNI2, FNBP1, ZNF469, FCMR, GPAM, RERG, C1QA, ZFP37, AIM2, SIGLEC10, GLIPR1, ZNF613, ASB2, EDNRA, P2RY10, DAB2, CD53, ADAMDEC1, ZNF416, CSF1R, PRKCB, TNFRSF14, PIK3CD, CRTAM, ZNF846, DCN, LPXN, FUT7, SRRM5, GDF9, ZNF527, KCNA3, RCSD1, APOBR, LAG3, B4GALT6, IL12RB1, CCL23, WIPF1, MYSM1, PLA2G4C, PTPDC1, THEMIS, NFKB2, ARHGAP25, TACC1, SV2B, TCEANC, P2RY13, SLAMF8, ZNF442, MEF2C, FOXD4L1, PAPSS2, TMC8, PRF1, SLC38A5, HCK, PDCD1, CD37, CD86, ZNF627, C10orf88, CD300A, SERPINB9, CYTIP, MMRN1, TRPC4, CARF, ARHGAP20, MSC, DEPP1, PLPP7, RAB31, IKZF1, HLA-DRA, DUSP28, FAP, IFITM2, ZNF395, LCP2, ROBO4, SLC37A2, IGSF6, SHISAL1, SQOR, ICAM1, SLC31A2, HCLS1, PTPRN2, KLRC3, CLIC2, TRAF1, RHOH, SNRNP48, MMRN2, DHH, ARHGAP31, APOC2, LAYN, IFFO1, CCL3, ERCC8, MYCT1, FLI1, FOXH1, BATF2, ITGAM, TBX21, CXCL9, CLEC2B, ACKR1, ZNF230, FCRLA, C1QC, BCLAF3, CTLA4, IFI30, SASH3, EHBP1L1, P2RY6, ZNF439, FLT4, PECAM1, ZSCAN30, COL15A1, APOC1, IRAG1, CD74, EFHD2, ZNF599, CLEC1A, ZNF596, SGK1, SOD2, TMEM156, MGP, TMEM204, PSMB9, GNGT2, LY96, PDCD1LG2, LST1, ZYX, CR1, ZNF141, EMCN, MATK, PAGE4, LY9, CD3G, YPEL4, FAM20A, PTCD2, DCLRE1A, IGFLR1, ARHGAP45, LILRA1, ZBTB35, ARHGEF15, HTRA4, MAF, PLAAT4, CD79A, GRAP2, C5orf58, SIGLEC9, DES, SIGLEC8, TMEM71, NBL1, GGT5, RASGRP4, LTB, YWHAH, RHOJ, RASGRP3, RAMP3, FBLN5, CD4, FOXD4, NUDT17, IL32, CD38, SP140, TBXAS1, KLHDC7B, CMKLR1, ZNF567, BCL2A1, UBE2L6, VASH1, FERMT3, TIPE2, ANTXR2, RIN3, CD300LB, GLT1D1, LGALS2, LILRA5, TCL1A, RAB37, TRANK1, DCANP1, LRRK2, NOTCH4, ABHD1, KLHL6, HAVCR2, HEG1, CCL19, TNFRSF13B, RBPMS, KLRC1, CD84, PEG3, C1orf162, SMIM45, TMEM200A, CLDN5, C1R, CD70, MS4A7, FIGNL1, PDE2A, CD300LF, KCNMB1, TMEM255A, NRXN2, RHOG, LDB2, SPIN3, DOCK8, VNN2, HLA-DQA2, SIGLEC14, PMP22, PIK3CG, PYHIN1, NCKAP1L, GYPE, AFAP1L1, NFAM1, GPC2, ARL11, KLHL15, MAP3K5, BCDIN3D, GBP4, CSF2RB, ARRB1, TXLNB, EFEMP1, BCL11B, TUBB1, CD2, TRAF3IP3, DOK3, ACTA2, TYROBP, MRGPRF, ZBP1, MTBP, SHISAL2A, ZNF77, EMP3, ANO4, MYH11, ZNF625, SLAMF6, POLR3F, CD5, CD3D, GFI1, TGM2, ZNF658, RAB3IL1, HCST, OSCAR, PIGM, KCNJ11, MYO1G, CD8A, SELP, CD52, ETS1, GIMAP2, GKAP1, TBC1D10C, DNASE1L3, CXCR5, TLR10, NCF1, S1PR4, ADAP2, TLR7, PLCG2, CD1D, GIMAP5, CTSS, LAX1, XCL2, IRF8, CDH5, TAPBP, CD1E, SLAMF7, KCNAB2, KIR2DL4, ZEB2, AKT3, SDS, CXCL12, DRAM1, SPN, LILRA2
